Paper: PMC10678330
Source: Rummagene, which extracts columns of genes from supplementary tables. Genes are given as human symbols even where the study used another organism, and not in the table's order.

Column: 10038_2023_1189_MOESM8_ESM.xlsx-Supp_Table_7-gene
Caption: our search to FDA-approved drugs or drugs in clinical trials (Fig. 4). Among the **7**  Supplementary Table 7
Genes (23): BDNF, CACNA1D, MAPK3, KIT, SCN2A, NTRK2, MTOR, ERBB4, NRXN1, PTPRD, CREB1, GSK3B, GRIA1, MAPT, NCAM1, STX1B, GRIN2A, CADM2, KCNMA1, GAD1, SH2B1, FTO, PPARG

Column: 10038_2023_1189_MOESM4_ESM.xlsx-Supp_Table_3-ID
Caption: experiments to uncover additional genes involved in transcriptional activity related to obesity. We prioritized **3**  Supplementary Table 3
Genes (295): GALNT10, SLC22A3, ANAPC4, INVS, DRD4, GLYCTK, AKR1C1, C1QTNF4, CTCF, PROCR, AKR1C2, DECR2, PRMT7, PPA2, SRR, LMF1, ANXA5, CRLF3, AMIGO1, ZNF839, NCKIPSD, ARHGAP27, DHX8, QRICH1, EIF6, PPIP5K2, YPEL3, ELP5, P4HTM, MMAB, OCIAD1, GATD1, ADHFE1, HMG20A, CFAP251, KCNH2, BICD2, NBAS, NLRC3, GNL3, SUOX, TSPAN4, OGN, CIAO3, ECM1, ATXN7L2, CCDC171, RMC1, XRCC3, TMEM184B, MAP1LC3A, DALRD3, COPG1, PIH1D2, CPEB4, AK9, SLC25A17, NUDT8, DRC4, ENDOG, PNPLA2, DMGDH, CDIP1, MPHOSPH6, MAPKBP1, CORO6, TSPAN2, EVI5, ERAP1, WNT3, ROGDI, GRK4, GSTP1, RPS10, MST1, USP36, LUZP1, COL7A1, WDR97, UBE2G1, COA8, ARL3, DYNC1I2, CEP250, CRIPT, YWHAB, CDADC1, CHRNE, AHRR, DNAH1, NDUFS1, MTCH2, ZNF484, CRIM1, TRIM65, DRC3, CDC16, NUP85, AP1S1, RNF123, RABL2A, CTSW, SNX19, VPS11, RGS19, ABHD12, ACTR1B, RBM6, C1QBP, ITGA7, MGMT, TCEA3, YEATS4, ARL14EP, NICN1, CDIPT, CBX3, OPRL1, HIVEP3, NPC1, MAPK3, RAD52, SNRPC, PPP2R1B, HYAL3, FEZ2, PKN3, ACP2, IQCB1, TRIM73, GSS, MRM2, MMP24OS, RFT1, TOM1L2, LRRC37A2, GPX1, ATP5MC1, PDE5A, EXOSC6, INKA1, POC5, MAPT, DHRS11, ALG10, BAIAP2, TRIM47, LAT, ADORA2B, PIDD1, CFAP119, RBL2, MST1R, PITPNM2, SLC26A1, CKAP5, PRSS36, TRIM8, PSMG1, KLHL24, CDK5RAP3, ENTPD6, TIMP4, PYGB, ELMO3, PDPR, GOSR1, MPI, PTPRCAP, RBMS2, TRMT61B, KPNB1, TMEM165, SLC35D4, SNX11, CNOT9, IGHMBP2, ARL17A, POLK, PPARG, LRRC37A, ILRUN, AVL9, E2F1, ZNF232, CCDC78, CENPV, GATAD1, GGCX, PPM1M, CLIP1, GTF2H3, RPS20, WDR6, PACS1, YWHAZ, ZNF500, STIMATE, GPR75, PLEKHM1, MARS2, GSTM1, WNT2B, RSBN1L, IFT38, SLX4, TUFM, GSAP, GGA3, EFEMP2, CCDC57, ZSWIM7, PCNX1, SLC38A9, MADD, NMRAL1, AMT, MRPL21, KLHL26, MRM1, EIF3CL, NBEAL2, HMOX2, STX4, EXOG, INO80E, NINL, TDRD9, CYP2D7, AKIP1, HMBS, SEMA6C, MRPS9, IFT122, NDUFV1, HEMK1, PRDX5, TMEM120B, BLTP3A, STOML1, NCOR1, STX1B, DDX42, EDEM2, TUBG2, STK38L, SELENON, CBFA2T2, ACSS1, PAM, UQCC1, EEF1AKMT2, ALKBH3, NADK, DDX55, EFEMP1, RANBP17, CPNE1, RPP25L, EXOSC10, BID, IPPK, MAP2K5, CEBPG, HSD17B12, SYPL2, SULT1A2, NRBF2, MYH7B, URM1, GOLGA6L4, CALCRL, TEX29, SCAP, ITGA9, TCTN2, ERGIC3, IL34, SPAG4, LHPP, ELP3, KAT8, BPTF, CROCC, RND2, PPP1CB, KNOP1, ARMC5, ALKBH5, POM121C, NME6, C17orf58, SULT1A1, TAF11, TNFRSF14

Column: 10038_2023_1189_MOESM5_ESM.xlsx-Supp_Table_4-gene_name
Caption: Supplementary Table 4
Genes (1204): RBL2, SLC4A10, RELL2, IL34, KLHL26, OCIAD1, KLHL32, HEMK1, SIK3, ADGRB3, ZDHHC21, H2AX, MPND, ANKS1B, PATJ, RELN, LYSMD1, HDAC10, CADM1, STK36, TRPM3, NOL9, P4HTM, NTM, DRC3, IQSEC1, ARVCF, NPIPB6, BCKDK, CPSF4, UBASH3B, GSTP1, NUP210, KIF24, NME4, AVL9, PAK1, CAMKK2, FOLH1, RIMS4, ZNF14, PDE5A, MMP16, ERICH3, PISD, CCDC57, ZSWIM7, ZNF629, RGS17, VPS11, PLG, BDNF, SPRYD4, BICD2, HYAL3, EFEMP2, ZNF655, C3orf18, SLC11A1, SSBP2, RHEBL1, HAPLN4, KMT2A, CNIH2, SNAPC5, CKMT1B, MAP1A, NREP, TENM2, KCNJ11, HYPK, PPP1R13B, SKOR1, C17orf58, AHRR, CAMK2B, CD47, CAMTA1, FAM167A, PRSS3, NBEA, MST1, RND2, ABCB9, GALNTL6, PSRC1, CHDH, GRIN2A, TNRC6B, TERF2, GRID1, RALY, DRC4, TMEFF2, ZNF839, TCEA3, SYT11, TSPAN2, CSRNP3, ZNF76, VPS13C, MAPK3, INO80E, ZNF391, ZNF688, TARBP2, FIMP1, NDUFS1, CEP120, GFM1, INKA1, TMEM196, SLC25A44, LINGO2, MAST3, TMED6, ART3, BSN, ACTR1B, SLF2, BMAL1, EFEMP1, TAOK2, CKAP5, BAIAP2, RBPMS2, NADK, FAM117B, RSRC1, LEO1, KCNK4, ACP2, GRM4, XRCC3, CEMIP, ASXL3, EEF1AKMT2, SPTBN5, LAT, AMPD2, YTHDC2, MANBA, BASP1, PCDH9, LARS2, ERAP1, KMT2D, PACSIN1, MAD1L1, TYW5, PCDH8, WDR97, GPX1, ZFPM2, KCNJ12, DENND1A, SLC68A1, CYB561D1, NR1H3, SLC22A31, SCG3, PAX8, FAM47E, CADM2, CHST10, MAZ, KIF3B, CORO1A, CELF6, COQ4, LMTK1, ALCAM, PRR14L, ZNF12, DYNLT2B, STX4, NPIPB7, CACNA2D2, GNL3, BTN3A2, TDP2, GRB10, NLGN1, GTF2H3, ATP13A1, RTN4RL1, MACROD2, CYP2D6, AXIN1, CCDC34, HS6ST3, SNX11, PDE1C, SRCAP, SLC22A3, ZNF500, JADE2, KCNJ3, MRAS, PIK3R3, PHF21A, CDIP1, NTRK2, SNAPC3, ADGRB2, TTLL4, ANAPC7, ATP5MC1, ATXN3, CLVS1, KHDC1L, VHL, PDE4C, MAP1B, DNAJC27, GDPD3, RPAP2, VPS33A, CRTC1, PNPLA2, CKMT1A, EP300, PILRB, LDB2, AKR1C2, POLR2F, JAKMIP3, PSMG1, FBXL17, WNT3, APMAP, HLA-A, SPIN1, BTRC, MARS2, EIF6, GGCX, ABCG2, NDUFV1, ZBTB10, AMIGO1, ZBTB35, GPR61, PCDHA11, DZIP3, PKN3, FRAT2, CPEB4, TBC1D10B, MASP2, RFLNA, SMPD3, BTN2A2, ZDHHC22, PREPL, BID, MAP4, PHACTR1, SSH2, GCAT, ZNF48, RABEP1, CDK5RAP3, RPS10, ARPC2, NEGR1, GSK3B, TCF4, GRM8, GATAD1, C17orf107, EEF1A2, CSPP1, GPR84, MMP24, ANKRD26, NMRAL1, CCDC92, ISCA1, DGCR8, CDH7, SLC41A1, NAT16, CHST8, PRKN, POU6F2, HIP1R, IP6K1, CAMKV, AKR1C1, ANKS6, ITPKA, ENPP3, SUOX, CERCAM, DNAH2, CRTAC1, MCHR1, NTHL1, CFAP74, HACD2, LUZP1, DALRD3, SETD1A, ZFAND2B, TMEM163, RAP2A, NEIL2, C1QTNF4, RAD54L2, HIVEP3, BRD8, MCMDC2, PTPRCAP, NCR3LG1, EIF3C, MON1A, TFAP2B, ZKSCAN4, NCKIPSD, DPCD, STRC, PTBP2, SLC26A1, SLC16A14, PHF20, N4BP2L2, CEBPG, FAM216A, RSBN1L, MMAB, ERBB4, CHRNE, GAD1, RBMS2, NPAS1, AGAP1, AMFR, TBKBP1, KBTBD4, CDC16, ECM1, GH1, ELAVL4, ASB16, TP53BP2, ADARB1, RAD52, SOCS5, CATSPERZ, USP36, ASH1L, RAB23, MYH7B, TRIM47, SHCBP1, DHX30, RMC1, KCNB2, MAPT, ZNF821, COQ10B, SPG7, ZNF771, KIT, RUSC1, SRGAP3, ZNF589, KSR2, TTC19, FDPS, GGT7, FAM13B, IGLON5, UBE2W, YME1L1, CFAP251, SCN1A, POM121C, SLC35E2B, PLCH2, CCP110, CDC42SE1, DCC, ZNF232, PGBD1, NUDT3, SLC4A1AP, VSX1, GNRH2, PTPRD, HIVEP2, FEZ2, PURB, YEATS4, TLX3, RASA2, DHX33, ZSCAN31, FRMD5, NUP85, LHPP, NLRP1, KLF16, SALL3, CALN1, NHERF2, PHF2, EXOSC6, TCTN2, SBK1, CTCF, DDX42, SLC35G2, IFT122, MAPKAPK5, CERT1, CPNE7, CACNB2, UROD, ZDHHC8, BTBD9, C1orf146, PPA2, BAG5, HECTD4, P2RX4, CELSR2, ROBO2, DECR2, VPS16, KCNMA1, PRSS36, CHADL, SRD5A3, ITGA9, ZSCAN9, ACVR2B, ANXA5, PRSS53, ELMO3, ERGIC3, GRM3, GABBR2, TUBGCP4, ZNF668, NPC1, CDIPT, OPRL1, PKP4, CNTNAP2, MDGA2, ABCC8, PAM, CSMD2, L3MBTL3, OTUD7A, KCNN3, PIDD1, EIF5A2, CBX5, ATP1A3, ZNF605, SEMA4G, KCNG3, MYO18A, TIMP4, COL7A1, CISD2, GALNT16, NICN1, BMPR1B, NOL4L, SERPINC1, USP4, IQCB1, TLE4, HMGCR, STX19, CBX3, PACRG, TMEM120B, SCN2A, CKB, APC, TMEM25, GRIN3A, BCL7A, SLC25A17, CXXC5, MPHOSPH9, DGKI, SULT1A2, TOMM40, CIAO3, NCOA1, MLLT11, SMIM29, NANP, PHLPP2, ANKS1A, PRRT2, GSG1L, NRXN1, CRIM1, TNNI3K, UNCX, TRMT2A, MAPKBP1, TSPAN4, ELP5, KLHL24, STAU1, MIGA1, LYRM7, ANAPC4, RALGPS1, KRT31, KCTD13, NPTX1, SYT16, COPG1, ENHO, HMOX2, SCAPER, MPI, HMG20A, ZBTB38, GALNT13, GPR37L1, MTCH2, CRLF1, SLC7A6, USP3, GALNT4, SLC5A11, IER3IP1, ARHGEF7, EIF3CL, TAF11, N4BP2L1, NOVA2, BEND6, SLX4, MAP1LC3A, SPI1, RASGRF1, MTCL2, MINDY2, GIT1, YJEFN3, RABGAP1L, TCHP, SMG6, PCSK1, IPO9, PROCR, CLDN23, ATP13A2, POU6F1, ZNF502, TMEM151A, GRID2, NCOA6, NSFL1C, RPH3A, MSRA, GAL3ST3, JAZF1, EVI5, PPM1K, ILRUN, PIH1D2, C10orf95, PIK3R2, LRP1B, ELL3, APLNR, LINGO1, PHC2, BTN2A1, SPEG, SYT13, CACNA1D, SEMA6D, TTLL7, USP33, GSAP, PREX1, NEK4, DIPK1A, ZNF501, PRDX5, TUBGCP6, CDH22, PYDC1, ZBED8L, DDN, KCNIP4, TUFM, OLA1, AFF3, FAIM2, PACS1, SSX2IP, GOSR1, L3MBTL2, PSMC3, NINL, DGKZ, VGF, PIGL, DUSP26, IGHMBP2, PCNX1, MTOR, SMARCAD1, CORO6, NDUFS3, KIAA1586, YEATS2, ZKSCAN5, MAPK6, CHRM4, TRIM65, PITPNM2, ELP6, ABI1, MGMT, DHX8, CIPC, ADAM10, ZRANB1, RNF103, VCL, ASPHD1, SLC35D4, PLEKHG5, GATD1, PAX2, ABHD12, GFRA3, VPS35L, PSD4, MAP3K12, RNF111, NUDT8, LRP4, VIPR1, PLEKHM1, AGBL4, DNMT3A, GINS1, NAA25, PANK4, P2RX7, KBTBD12, ARL14EP, ZC3HC1, ITPR3, ATP6V0A2, TRIM66, CALB2, CEP250, GRP, MST1R, POU2F2, PPP2R1B, CPEB3, TBR1, SNX32, PPIP5K2, LYSMD2, GIT2, CTNNA2, WDR76, DNAH1, CAMKMT, BRINP3, BLTP3A, MRPS9, PIAS4, UBXN7, LRRC43, TEX29, TCAIM, AS3MT, ZBTB7A, CRLF3, TMOD2, RPS20, INVS, TNFRSF14, BOLA2-SMG1P6, IPPK, FBXL19, SCAP, ANKRD28, LRRC37A2, BCDIN3D, SNX1, GALNT9, NCOR1, DIDO1, PCDH17, MAPKAPK3, CDADC1, TCEA2, MTMR9, ADCY3, CMIP, PLCL1, ZNF574, ZNF536, RRAGD, RCAN2, RIT2, TUBG2, RFTN2, KCND3, LKAAEAR1, ST6GALNAC5, ATXN7L2, AK5, DRD4, SPP1, UBE2R2, ALKBH3, FRRS1L, ZNF778, LIN7C, SPHKAP, ARL17A, EDEM2, MYL6B, CADPS2, CFAP119, PLD2, CATSPER2, LRRC55, AKT3, TNRC6A, ARMC5, SCAMP5, MPPED2, KCTD15, INKA2, ACSS1, PSIP1, TLR9, GOLGA6L4, TRIM72, MAP6D1, ABI2, SULT1A4, STOML1, NRN1, RRP12, SYPL2, DHRS11, TRIM8, ASIC4, RAB27B, TMEM184B, ELP3, ROGDI, CSNK1G1, RCN1, ADORA2B, BEND5, ZBTB41, PLCB4, STIMATE, NELFE, PADI2, MSI2, SHISA4, NABP2, TDRD9, LPAR2, CLIP1, GCNT4, SNX19, GRIA1, STK32C, LRRC4, TMEM165, ARHGEF2, ZNF280D, RAB3A, SLC38A9, POLE, IFT38, KCNQ5, PDZD7, RBM44, MYH15, CYP27A1, ENTPD6, FDFT1, ANKRD6, RABL2A, DAB1, AGFG2, TRIP11, CDH15, PRRT3, CCK, UBA7, ICA1L, DUSP19, FBXL18, NEUROD1, UNC79, CTSW, JMJD1C, ABCC5, CADPS, CELF1, OGFOD2, FAM53C, AK9, XK, ZNF184, OTUD4, FAM131A, TAFA5, CCNE1, TNRC6C, RFT1, POU3F3, NT5DC2, PYGB, ACBD5, KPNB1, DNASE1, PLA2G4B, EFR3B, RNF123, HES5, TMEM160, SLX1A, YPEL3, PPP3CA, KCNJ4, ATXN2, SLC22A15, DGLUCY, AP1S1, KCNH5, MC4R, HDHD2, REEP2, CSMD1, CNNM2, CKS1B, LRRC37A, ZSCAN16, GRK4, RPS6KA4, NBEAL2, GRIK5, ARL3, ANKRD54, DEF6, NUP88, GALNT10, CPNE1, ZNF785, SRR, PCDH7, GALR3, EXOG, FTO, PRDM7, DNER, MVP, LRRC25, FGFBP3, NBAS, MAP2K5, YWHAZ, GEMIN5, ADAMTS18, DMXL2, DYNC1I2, RBM6, RALYL, USP53, RRN3, CRB1, DLG2, NUP54, EPS8L2, PDZK1IP1, COA8, TEF, B3GNT4, FCSK, CCDC88B, EPB41L4B, AFMID, MGA, PDPR, SH2B1, SMARCD2, PRKCB, NFKB2, BPTF, NARF, WARS2, ATP9A, NPFF, IP6K2, RPS6KA5, MRM2, CEP164, TMEM59L, PURG, ALG10, EID2B, NCAN, EPDR1, MED23, TNKS, MAST1, OGN, CRIPT, AMT, MEF2C, CROCC, DMGDH, INA, DOCK3, GLYCTK, NME5, NFS1, ZNF142, CCDC134, OLFM1, PANX2, ZNF789, LONRF2, FOXO3, MAPK12, KHDC1, ADCY6, GRM2, POC5, TSNAXIP1, SULT1A3, CSTPP1, GPR137, CTNNA1, CPNE4, FNDC5, S100PBP, LYZ, DEDD2, MTA3, TP53BP1, E2F1, GFPT1, SEMA6C, SLC25A34, EHBP1, DNAH10, FBXL15, SCGN, NRG3, MRGPRD, C15orf61, PLA2G15, MDN1, NME9, ETV5, DNM1, STK38L, CDK11A, TRAF3, GALNT12, TMEM126B, CBFA2T2, GABRB3, LIN7B, CACYBP, MYBPC3, ASIC2, CNOT9, CPSF6, PPP1CB, KCTD8, PDE4B, CALCRL, CSPG5, HFE, VPS4A, SYT14, ZNF337, SGCB, YWHAB, ST3GAL2, SYT4, RC3H1, HMBS, SCAMP1, HPCA, GPR75, MAML3, RGS11, PDIA2, HIRIP3, NDUFAF1, IFI44, SKIDA1, KNOP1, PCSK2, NPY, PRXL2B, BNIPL, TRMT61B, ANKRD13B, QKI, SYMPK, CCDC85A, NME6, ALKBH5, KCNJ6, KCNK3, C3orf62, UBE2G1, NKAIN2, SP4, ANKRD45, ARPP21, TYRO3, RGS19, CHRNA2, EML2, DPF3, RANBP17, MCTP1, KCNN2, FRS3, CRB2, DDX55, TRUB2, PPIP5K1, STX1B, ERC2, ARHGAP27, TAF15, ITGA7, GNAO1, PPM1M, GNAI3, NUDCD3, C19orf73, CTBP2, MRPL21, IKZF4, EXOSC10, OPCML, POLK, ATP5MK, NRXN3, AKAP6, EPHB1, JMJD7, SNRPC, PPARG, LMBR1L, DOC2A, PLCB1, SHTN1, FRAT1, KLC2, NDUFV3, ZCCHC8, SUGP1, ADCY9, C12orf76, CALML6, NRXN2, ZDHHC2, RNF122, MPHOSPH6, UBE2Q2, OPRM1, C1QBP, ZNF362, CRTAM, IGSF9B, RBFOX1, AAK1, GGA3, MASTL, TUSC3, DPYSL4, FLRT1, KCNH2, TRIM73, SLC25A22, PIK3C3, SLC9B2, ZDBF2, CCNT2, AKTIP, LDLRAD4, GLMN, LMAN1L, MROH8, GPRC5B, GSTM1, RAB29, TOM1L2, EML6, CCDC78, SELENON, PRMT6, ENDOG, SFI1, POC1A, KAT8, ECE2, PSD, PTK2B, PSMD3, GSS, LRFN2, SPAG4, DPYSL5, CCNL1, UQCC1, PRMT7, DSCAM, ARHGDIG, SEZ6L2, PHKG2, CERKL, RPP25L, PIPOX, NTNG1, EPB41L1, MADD, RNF41, ZNF484, FSTL5, RTBDN, NLRC3, STRADA, GLS2, AKIP1, RGS12, EYA2, RCVRN, URM1, NIM1K, WDR6, C2orf69, BRINP2, TLCD3B, DPY19L1, SLC25A12, CLCN2, CCDC171, PAFAH1B2, POU2F1, CEND1, USP49, CELSR3, NDRG3, TOX3, NFATC2IP, CACNB3, NCOA7, DEMA1, MSL2, ZC3H4, TRPC4AP, LSAMP, ADHFE1, HSD17B12, WNT2B, BCL11A, KDM4C, QRICH1, LMF1, PPFIA3, KLC1, FAM219B, NCAM1, MAGI2, CPLX3, CENPV, SENP2, DGKG, SULT1A1, NRBF2, FLT3, PTPRN, TMEM63C, RBBP6, CREB1

Column: 10038_2023_1189_MOESM9_ESM.xlsx-Supp_Table_8-Genes
Caption: of the genes not previously noted showed 37 druggable and 14 non-druggable (Supplementary Table **8**)  Supplementary Table 8
Genes (58): KIT, VCL, DNM1, GAD1, BTRC, BSN, CACNA1D, ADCY3, KMT2D, NEGR1, SETD1A, EP300, ANXA5, RELN, PRKCB, GSK3B, GRIA1, KCNMA1, PPP3CA, MAPT, CAMK2B, NRXN2, TFAP2B, BPTF, PRRT2, PPP1CB, MAPK3, LEO1, FOXO3, KMT2A, BDNF, PTPRD, MAP2K5, NCAM1, NTRK2, PACSIN1, MTCH2, SH2B1, GNAI3, YWHAB, GRIN2A, DLG2, NRXN3, HPCA, CREB1, NRXN1, MTOR, AXIN1, PIK3C3, PPARG, PLCB1, PTK2B, SPI1, ERBB4, CNTNAP2, FTO, NCOR1, SCN2A
